Paper: PMC6958506
Gene lists read by software from the paper's tables and supplementary files (Rummagene). Names were converted to human gene symbols, whatever the organism studied; row order is not kept.

Column: ncrna-05-00053.nxml--Direct_Targets
Caption: stemness maintenance. The known direct targets of miR-205-5p in breast cancer are summarized in **Table 1**  A summary of the validated direct targets of miR-205-5p in breast cancerAMOTERBB3VEGF-AHMGBYAP1E2F1PTENLAMC1ZEB1/ZEB2/SIP1ITGA5Notch2FGF2ERBB2Bcl-w
Genes (9): AMOT E2F1 ERBB2 ERBB3 FGF2 ITGA5 LAMC1 PTEN YAP1
